Paper: PMC3678383
Source: Rummagene, which extracts columns of genes from supplementary tables. Genes are given as human symbols even where the study used another organism, and not in the table's order.

Column: v1.xml-Table_1-Gene
Genes (7): CNTF, GFRA1, BDNF, UBC, GFRA2, GDNF, CNTFR
